Source: Rummagene, which extracts columns of genes from supplementary tables. Genes are given as human symbols even where the study used another organism, and not in the table's order.

Genes (14): CKLF, C2, POLR3H, CD82, NUCLEOLIN, SUPT20H, C3, CDK5RAP1, POLR3F, C5, TBL1XR1, MIEN1, C4A, POLR3G
Column: sensors-24-00820.nxml-Table_A1-No

Paper: PMC10857120
